Paper: PMC9562112
Gene lists read by software from the paper's tables and supplementary files (Rummagene). Names were converted to human gene symbols, whatever the organism studied; row order is not kept.

Column: Table4.XLSX-Sheet1-Unnamed_4
Caption: Click here for additional data file
Genes (370): EFNA4, COL26A1, COL22A1, MLNR, NPR3, POMC, CALCR, TEK, CD52, CCL16, ERBB4, SELL, GDNF, CXCL5, COL4A4, DLL4, WNT5A, CXCR2, PTGIR, AVP, EPO, PDCD1, COL14A1, ICAM2, PDGFRA, KDR, CRTAM, PLAUR, FGF1, PLXNB1, EPHA8, CD40, C5AR1, EFNA3, MST1, MET, FGFR3, TGFB2, C3, COL9A3, ERBB3, CD1D, CEACAM1, NTF3, LGR5, RSPO2, OXT, F11R, CSF2, EPHA3, ADGRL1, SELP, WNT2B, TG, FBN1, IAPP, FZD7, C5, EPHA2, EFNA2, COL5A1, EPHB6, FLT1, IL16, RSPO4, COL6A6, SCT, XCR1, FGFR2, FZD6, FGFR1, CRHR2, ESAM, FZD9, KLRB1, PLA2G2A, NPR2, LHB, TYRO3, CALCB, TNFRSF8, CD2, TGFB1, GPR19, SEMA3E, CD70, INHBE, COL17A1, IGF2, LAIR1, EPHB3, FGF17, PTN, ANXA1, LAMP1, PDGFB, CD74, PODXL, NOTCH1, TNFSF14, EPHA4, TNFRSF10B, TNFSF11, CCR1, CD80, MERTK, CSF1R, TNFRSF17, GP1BA, LEFTY2, DSG2, TNFRSF10A, NPPA, SCGB3A1, TGFB3, CD160, MSTN, COL16A1, NRP1, COL13A1, INHBC, VEGFA, TNFSF12, IFNG, NGFR, CSPG4, GHSR, EREG, TSHB, TNFSF9, COL24A1, CD40LG, LGR4, APLNR, IFNE, AXL, ADRB2, CCR6, COL10A1, NGF, COL27A1, MDK, LGALS9, CD44, CMKLR1, NPR1, EPOR, ICAM4, ADIPOQ, CGA, COL12A1, XCL1, ICAM3, ALOX5, COL19A1, ROS1, NCAM1, COL4A2, CXCL1, IL1B, CORT, VCAM1, CCR10, ARTN, ACE2, CEACAM8, EPHB1, L1CAM, CCL8, PTGER3, KIT, LAMA3, CXCL2, BTC, CEACAM6, SPN, ACKR3, COL1A2, GIP, PGRMC2, COL5A2, COL2A1, COPA, CXCL13, SEMA5A, COL5A3, COL11A1, ADCYAP1, CCL4, COL8A2, DLL1, NOTCH4, COL3A1, FGF18, THY1, GH1, JAG1, GDF9, ADGRG5, EPHB2, TIMP1, IGF1, BMP2, KNG1, BMP7, CEACAM5, TNFRSF1A, NOTCH3, VTN, FGF7, ACKR2, F2, GNRH1, WNT1, COL1A1, PECAM1, WNT7B, CD46, BDNF, DSC1, TNFRSF11B, CD28, GALR2, PLXNC1, FPR3, HLA-DPA1, HGF, HCRT, ADGRV1, CD72, TNC, LEFTY1, CXCL3, HLA-DRB1, JAM3, NMS, SIRPA, IL15, CCL3, CMKLR2, ACVR2A, DSG1, CALCA, BTLA, TNFRSF1B, NAMPT, ANGPT2, IL6, SEMA7A, THPO, TNF, DSC2, DLL3, COL18A1, GRIN2A, IFNA5, CCN6, FGF2, COL6A2, EPHA1, GDF11, EDN2, CD55, TNFSF10, EPHB4, LEP, COL4A1, PTHLH, INHA, GRP, FGF5, CCL2, PVR, FCER2, COL9A1, COL11A2, IFNA1, COL6A3, LAMC1, CXCL12, EFNA1, DPP4, JAM2, SELE, THBS1, TNFRSF10C, CCL7, FAM3C, TTR, NRG2, PTPRC, FLT3, CCL5, DLK1, NTRK1, GPR37L1, VWF, COL21A1, EFNB2, SEMA4A, WNT4, CHRNA7, CDH1, PRL, GRN, EDA, QRFP, RSPO1, IDE, FN1, ICAM1, GRIN2D, HLA-DPB1, PDGFRB, GRIN2B, COL7A1, NRG1, NOTCH2, HLA-F, COL6A1, GNRH2, NRTN, TNFSF4, EGFR, SPP1, COL8A1, COL9A2, FGFR4, EGF, COL4A5, RSPO3, CD6, TNFSF15, MMP2, COL4A3, BMP8B, LTA, WNT3, CD8A, PDGFA, PLD2, CSF1, OMD, NRP2, FFAR2, CADM3, CXCR3, COL15A1, EFNA5, AGT, COL6A5, VSTM1, PYY, COL4A6, LRP6, PLXNB2, CXCL8, TBXA2R, ADORA1, GPR75, LTBR, ADORA2B, CADM1, PROS1, TFRC, HLA-DQB2, CXADR, HLA-G, HLA-C, CCL22

Column: Table4.XLSX-Sheet1-Unnamed_5
Caption: Click here for additional data file
Genes (359): CXCR2, PTPRK, HLA-E, EFNB1, LTBR, PTH1R, BTC, SLURP1, CCL23, BMP4, CRIPTO, IL13RA2, MC1R, FAM3C, APLN, NETO2, LTB, IL10, CD274, GHSR, GDNF, TGFBR3, MSTN, CD209, HBEGF, APP, IL1B, RPS19, SCGB3A1, TNFRSF1A, ALK, GAS6, VEGFB, CEACAM6, CCR10, TNFRSF9, EDNRA, HRH1, IL7, IL15RA, GHRL, CEACAM1, CD83, LILRB4, ADRB2, CD40LG, INHBA, CCL8, AREG, SEMA7A, WNT3, FGFR3, EDA2R, NGFR, NOTCH4, GLG1, BMP2, AGTR2, CD86, TSHR, CELSR3, MRC2, BMPR1A, CD47, NTF3, CLCF1, NPPC, AGTR1, ADGRG3, ERBB3, LGR6, GPRC5D, DSC2, DLL3, XPR1, NMUR1, FGFR1, EPB41L1, PTH2R, EPHA3, CD22, PTPRR, GRIN2C, IL1RN, CD38, LSR, BDKRB1, HRH4, VEGFA, PGF, NTRK1, TNFRSF11A, JAG1, NPY1R, CD34, BMP8A, C5AR2, CCL18, EFNB2, ENHO, C3AR1, PDGFRA, CCL3, FGFR2, SIGLEC1, HCRTR2, WNT5A, FGFRL1, ADM2, RIPK1, FZD2, SEMA3A, HEBP1, MC2R, IL16, IL15, PSAP, TNFSF8, PLAUR, IGF1R, NRG1, CCL26, GPHA2, RYK, NCAM1, MS4A4A, TEK, CXCR3, KDR, CD44, IL6, SMO, EPHA2, WNT1, GDF6, TNFRSF10D, GDF10, CD177, ACKR4, CXCR4, CCL13, LCK, CD24, SEMA3F, EPHB4, DDR1, CKLF, CLEC2D, CELSR2, GRIN2B, TGFA, EFNA4, VIPR2, VEGFC, ACKR1, LILRB1, CCL2, AXL, CD96, DSC1, TNFRSF25, FZD8, CCL28, LEPR, CADM1, PTPRZ1, ADGRG5, EPOR, NAMPT, ADGRV1, PDGFRB, IL11, GAL, EFNA5, NTRK3, NTRK2, ALCAM, CD58, RSPO2, CXCL12, EDAR, XCL1, CCL5, NRG4, NOTCH1, L1CAM, ROR2, EGF, DSG2, EPHB2, TGFB1, CCL27, LEAP2, FGFR4, PTN, AIMP1, ARF1, EPHA1, TSHB, TNFRSF4, SELL, COLEC12, MPL, F11R, CEACAM8, CXCR5, ADCYAP1R1, CD226, FGF7, FGF9, AVPR1A, SELPLG, P2RY6, MET, DLK1, TNFRSF12A, PDGFD, FAS, IL34, PTPRS, EPHA5, CSF1, PLXND1, FZD1, SEMA3C, HAVCR2, BMP6, CSF1R, INHBB, PRL, RSPO1, SEMA4C, ITGAL, COPA, TNFRSF1B, TNFRSF17, SIGLEC10, SLAMF1, NPR1, NPR2, TNFSF13B, SORL1, IL1A, PDGFC, RSPO4, EGFR, ESAM, OSM, IL36RN, CADM4, SLC1A5, MST1R, EFNA3, GDF11, ALB, SPN, UCN2, GHR, PTGER4, FZD4, GRN, GPI, VSTM1, ALOX5AP, CD80, HGF, AGER, GDF5, TIGIT, CD1D, FLT1, ERBB4, SEMA4G, KL, GRPR, FZD10, EPGN, JAM3, NOTCH3, BDNF, BMP3, PRLR, IGF2R, EPHA8, PLXNB3, OXTR, TNFRSF14, GNRHR, IL33, INHBC, FGF5, C5AR1, SORT1, CEACAM5, FZD3, OGN, BMP7, CCL20, EPHA4, CXCL5, EFNB3, FLT3LG, ASGR1, TYRO3, LIF, CALCR, DLL4, TNFSF10, CCL4L2, CCL4, PDCD1LG2, ENTPD1, VIPR1, GPRC5B, EPHA7, JAG2, FPR1, SLC7A1, EPHB1, SEMA6D, INSL3, SEMA4D, EPHB3, SELE, FPR3, LRP1, ROR1, NPR3, RSPO3, UCN3, TNFSF11, DAG1, ANTXR1, CD36, BMP5, CCR1, ACVR2B, RARRES2, WNT4, KLRG1, FZD5, ANGPT1, ADM, LGR4, DSC3, NOTCH2, LILRB2, INHBE, KITLG, MRC1, ADGRE5, TNF, IDE, CCL7, TNFSF9, DPP4, SIRPA, QRFPR, LHCGR

Column: Table1.XLSX-Sheet1-Unnamed_1
Caption: Click here for additional data file
Genes (259): CYB5A, RSU1, DPYSL2, MTHFD2, RHOB, RGS16, ST3GAL1, RARRES2, GPATCH4, PTGES, SMOX, ZFP36L1, P3H2, TMEM119, AQP1, THY1, UACA, BRD2, UPP1, PDCD11, KLF10, PHPT1, METRNL, CYSTM1, NXF1, SLC20A1, H2AX, ATP5ME, SCIN, PLK2, ATP13A3, SGK1, S100A4, OLFML3, COL15A1, VAMP5, MASTL, STEAP1, PPIC, ADAMTS5, OSR2, SPRY1, TENT5C, C6orf62, PPP1R15A, AHR, HEXIM1, NGF, COL1A1, ERCC1, KIF9, IGFBP5, PDGFRB, NOTCH2, EBF1, ID3, KLF2, EIF4EBP1, ADM, CHMP1B, BMP6, ISCU, PER1, PUM3, MYLIP, GALNT16, GPNMB, SERPINH1, TXNRD1, F5, TIPARP, SLC40A1, CCN5, PSME1, COL14A1, BHLHE41, SLC4A7, CSRNP1, GNG11, TSPYL2, PLEC, CRISPLD1, THBS3, GALNT15, ZFP36, SCP2, HES1, ID1, RSRC2, DDX21, NDUFS8, ZFP36L2, RBBP6, MXRA5, KMT2E, AOC2, ABI3BP, CKS2, FBN1, SLC7A2, HCFC1R1, PNRC1, MT1E, MYL9, SRPX2, MARCKS, SLC7A1, TF, CXCL12, PPP1R10, WSB1, MXRA8, CHRDL2, CAVIN1, TRAPPC1, OLFML2B, PDGFRA, FAP, RYBP, RASD1, BLOC1S1, TRA2B, RGS2, COL18A1, C1orf54, POSTN, LY6E, RFLNB, SELENOW, TMSB4X, TNFAIP6, NOP16, ING1, SNAI1, IFI16, COL1A2, AHNAK, DSC2, GRN, ADAMTS2, CDV3, COL5A1, PLCG2, SERPINF1, TOB1, CERCAM, IFI27, CLK1, MCL1, ARID4A, ARL6IP1, WWP2, JUN, BBLN, PCF11, PDLIM2, SNX9, COL3A1, RSRP1, YWHAH, TSC22D2, PLTP, RAB31, ATOX1, CAPS, SLIT3, NT5E, STMN1, SEMA3C, TRA2A, CRABP2, TMEM176A, IBSP, C3orf52, INTS6, NOTCH3, DDIT3, TPM4, PDGFRL, TMEM50A, PRSS23, IER5, EHD2, ASNS, ANGPTL1, CRLF1, GLIS3, ARRDC3, NR4A2, EPHX1, LGALS3BP, GOLGA7B, RAB13, CCNL1, RPF2, CRTAC1, COL6A3, SFXN3, GSTK1, B3GNT5, FKBP1A, ACTN1, TUBB4B, NASP, PTN, COL4A1, TGFB1, NFKBIA, COL4A2, ATF3, IFITM2, TCEAL8, SOX11, NR4A1, LRRC8C, FIBIN, AMTN, AKR1C2, APOBEC3C, TPPP3, IFI6, STMP1, ASPN, HIGD2A, MGST3, IGFBP7, CDH13, TGFBI, HMOX1, SPARCL1, OSTC, CRIP1, LAMA4, ESD, ECM1, DPT, SRPX, CDKN2AIP, ISM1, IGFBP6, TPM1, DKK3, ANPEP, MEF2C, MMP2, CAVIN3, EIF4A3, DNAJB4, TCF4, COL10A1, LEPROT, IER2, GOT1, KCNN4, S100A1, ZNF395, TNC, DRAP1, NUFIP2
